Paper: PMC10725036
Source: Rummagene, which extracts columns of genes from supplementary tables. Genes are given as human symbols even where the study used another organism, and not in the table's order.

Column: 40001_2023_1564_MOESM3_ESM.docx-0-Table_S3_Antibody_information
Caption: blocked with 5% milk, it was incubated overnight in the primary antibody (Additional file **3**)  Additional file 3: Table S3. Antibody information
Genes (8): NLRC4, GSDMD, IL18, ANKRD22, NLRP3, ANXA3, ADM, AIM2

Column: 40001_2023_1564_MOESM2_ESM.docx-0-Table_S2_Pyroptosis-related_gene_sets
Caption: datasets were analyzed for differences using the limma package. The filter condition was |logFC|> log**2**  Additional file 2: Table S2. Pyroptosis-related gene sets
Genes (21): CASP4, CASP8, CASP5, APIP, CASP6, GSDMB, CASP3, RIGI, GSDME, MAPK9, CASP9, GSDMC, AIM2, DHX9, CASP1, IFI16, MAPK8, IL18, GSDMA, GSDMD, ELANE

Column: 40001_2023_1564_MOESM2_ESM.docx-0-Table_S2_Pyroptosis-related_gene_sets_1
Caption: datasets were analyzed for differences using the limma package. The filter condition was |logFC|> log**2**  Additional file 2: Table S2. Pyroptosis-related gene sets
Genes (22): NLRP1, PLCG1, NFKB2, NLRP7, NLRP3, NLRP12, NFKB1, NLRC4, NAIP, NLRC3, NLRP6, NOD2, TIRAP, NOD1, SCAF11, TNF, NLRP2, GPX4, IL6, NLRP9, PJVK, PRKACA
